Paper: PMC10942353 (part 2 of 9)
Source: Rummagene, which extracts columns of genes from supplementary tables. Genes are given as human symbols even where the study used another organism, and not in the table's order.

Column: media-2.xlsx-SUDS3-TABLE_S2D
Genes (1653): AARS1, AASDH, AATF, ABCE1, ABCF1, ABHD14B, ABI2, ABR, ACAA2, ACADM, ACADSB, ACAT1, ACAT2, ACBD3, ACIN1, ACLY, ACO2, ACOT1, ACTA2, ACTB, ACTC1, ACTL6A, ACTN1, ACTN4, ACTR1A, ACTR1B, ACTR2, ADAMTSL2, ADAR, ADD1, ADD3, ADISSP, ADNP, ADRM1, ADSS2, AFDN, AFF4, AGAP1, AGTPBP1, AHCY, AHCYL1, AHNAK, AIDA, AIFM1, AIMP1, AIMP2, AIP, AK2, AKAP12, AKAP17A, ALDH16A1, ALDH18A1, ALDH1B1, ALDH2, ALDH6A1, ALDH7A1, ALDOA, ALKBH5, ALYREF, AMACR, ANKLE2, ANKRD17, ANKZF1, ANP32A, ANP32B, ANP32E, ANXA1, ANXA11, ANXA2, ANXA5, ANXA6, AP3B1, AP3D1, AP3M1, AP3S1, APEX1, API5, APIP, APMAP, APOBEC3C, AQR, ARCN1, ARF1, ARF5, ARFGAP2, ARG1, ARHGEF2, ARHGEF7, ARID1A, ARID4A, ARID4B, ARIH1, ARK2N, ARL1, ARL2, ARL6IP4, ARPP19, AS3MT, ASH2L, ASNS, ATE1, ATF7IP, ATG4B, ATIC, ATP1A1, ATP5F1A, ATP5F1B, ATP5F1C, ATP5IF1, ATP5PB, ATP5PD, ATP5PF, ATP5PO, ATRX, ATXN10, ATXN2, B2M, BAG3, BAG4, BAHCC1, BANF1, BASP1, BAX, BCCIP, BCKDHA, BCKDK, BCLAF1, BCR, BLOC1S2, BLOC1S3, BLVRB, BMS1, BOD1L1, BOLA2B, BOP1, BRD2, BRD3, BRD3OS, BRD4, BRMS1, BRMS1L, BRPF1, BSG, BTF3, BTF3L4, BUD13, BUD31, BYSL, BZW1, BZW2, C11orf58, C12orf43, C12orf57, C1QBP, C1orf35, C1orf52, C2orf68, C2orf69, C3, C8orf33, C9orf78, CACTIN, CACYBP, CAD, CALM2, CALML5, CALR, CALU, CAND1, CANX, CAP1, CAPN2, CAPNS1, CAPRIN1, CAPZA1, CAPZA2, CAPZB, CARHSP1, CASK, CBLL1, CBX1, CBX2, CBX3, CBX4, CBX5, CC2D1A, CC2D2B, CCAR2, CCDC124, CCDC137, CCDC43, CCDC47, CCDC50, CCNT1, CCT2, CCT3, CCT4, CCT5, CCT6A, CCT7, CCT8, CD2AP, CDC37, CDC42, CDC42BPA, CDC42BPB, CDC5L, CDH2, CDK1, CDK11B, CDK12, CDK2, CDK2AP1, CDK5, CDK9, CDV3, CEBPZ, CELF1, CENPF, CEP55, CETN2, CFAP20, CFDP1, CFL1, CHCHD2, CHCHD4, CHD1, CHD3, CHD4, CHD8, CHID1, CHMP4A, CHORDC1, CHRAC1, CHTOP, CIAPIN1, CIRBP, CIRSR, CIZ1, CKAP4, CKB, CKM, CKMT1A, CLASP2, CLASRP, CLIC1, CLINT1, CLMB, CLNS1A, CLPX, CLTA, CLTB, CLTC, CMAS, CMBL, CMC2, CMPK1, CMTR1, CNBP, CNOT11, CNOT3, CNP, CNPY2, CNPY3, COA6, COIL, COMMD3-BMI1, COPA, COPB2, COPE, COPS5, CORO1B, CORO1C, COX4I1, COX5A, COX5B, COX6B1, COXFA4, CPNE1, CPNE3, CPSF1, CPSF2, CPSF3, CPSF4, CPSF6, CPSF7, CPVL, CREB5, CREG1, CREM, CRKL, CS, CSE1L, CSNK2A1, CSNK2A2, CSNK2B, CSTB, CSTF2, CTCF, CTH, CTNNA1, CTNNB1, CTNND1, CTPS1, CTSB, CTSC, CTSZ, CTTN, CUL4B, CUTA, CWC15, CWC27, CWF19L2, CYB5R3, CYFIP2, DARS1, DARS2, DAXX, DAZAP1, DBN1, DBR1, DCAF16, DCAF7, DCAF8, DCD, DCP1A, DCP2, DCTN1, DCTN2, DCTN4, DCTPP1, DCUN1D1, DCXR, DDA1, DDB1, DDOST, DDRGK1, DDX1, DDX10, DDX17, DDX19B, DDX20, DDX21, DDX39B, DDX3X, DDX41, DDX42, DDX46, DDX5, DDX54, DDX56, DECR1, DEK, DENND2C, DENR, DFFA, DGKZ, DHX15, DHX16, DHX36, DHX38, DHX57, DHX8, DHX9, DIDO1, DIMT1, DIP2A, DIP2B, DIP2C, DKC1, DLAT, DLD, DLG3, DLST, DNAJA1, DNAJA2, DNAJB11, DNAJB6, DNAJC10, DNAJC21, DNAJC27, DNAJC8, DNAJC9, DNMT1, DNTTIP2, DPF2, DPY30, DPYSL2, DR1, DRAP1, DRG1, DROSHA, DSG1, DSG2, DSP, DTD1, DUT, DVL2, DYNC1H1, DYNC1I2, DYNC1LI1, DYNC1LI2, DYNLL1, DYNLL2, DYNLRB1, DYNLT1, DYRK1A, ECH1, ECHDC1, ECHS1, ECI1, EDC4, EDEM3, EDF1, EEA1, EED, EEF1A1, EEF1A2, EEF1B2, EEF1D, EEF1E1, EEF1G, EEF2, EFHD1, EFL1, EFTUD2, EIF1, EIF1AD, EIF1AX, EIF2AK2, EIF2B2, EIF2B4, EIF2S1, EIF2S2, EIF2S3, EIF3A, EIF3B, EIF3C, EIF3D, EIF3E, EIF3F, EIF3G, EIF3H, EIF3I, EIF3J, EIF3K, EIF3L, EIF3M, EIF4A1, EIF4A2, EIF4A3, EIF4B, EIF4EBP1, EIF4G1, EIF4H, EIF5, EIF5A, EIF5B, EIF6, ELAC2, ELAVL1, ELL, ELOA, ELOB, ELOC, ELOF1, EMC2, EMD, EML4, ENAH, ENO1, ENO3, ENSA, EPB41L2, EPPK1, EPRS1, ERCC1, ERCC4, ERH, ERICH1, ERP29, ERP44, ESF1, ETFA, ETFB, EXOSC1, EXOSC2, EXOSC7, EZR, FAHD2A, FAM120A, FAM133B, FAM50A, FARS2, FASN, FAU, FBL, FBN1, FBN2, FBXL19, FBXO22, FBXO3, FEN1, FERMT2, FH, FHL1, FIBP, FIP1L1, FKBP3, FKBP4, FLNA, FLNB, FN3KRP, FOXA2, FOXC1, FOXK1, FOXK2, FRA10AC1, FRG1, FTO, FTSJ3, FUBP1, FUBP3, FUCA1, FUCA2, FUS, FXR1, FXR2, G3BP1, GAA, GABARAPL1, GABARAPL2, GALK1, GANAB, GAPDH, GART, GATA6, GATAD2B, GCC2, GCFC2, GCN1, GDI2, GGCT, GGH, GIGYF2, GJC1, GLA, GLO1, GLOD4, GLRX3, GLRX5, GLUD1, GLYR1, GMPS, GNA11, GNAI3, GNAS, GNB1, GNL1, GNS, GOLGB1, GOT1, GOT2, GPALPP1, GPATCH1, GPATCH2, GPATCH8, GPBP1, GPI, GPKOW, GPRASP2, GPS1, GPX1, GPX4, GRAMD1A, GRB2, GRHPR, GRN, GRPEL1, GRSF1, GRWD1, GSE1, GSK3B, GSN, GSPT1, GSR, GSTO1, GSTP1, GTF2A1, GTF2A2, GTF2E1, GTF2E2, GTF2F1, GTF2F2, GULP1, GYG1, GYS1, H1-10, H1-2, H2AC11, H2AC18, H2AC6, H2AX, H2AZ1, H2BC17, H2BC18, H3-3B, H3C14, H3C7, H4C16, HADH, HADHA, HAGH, HAT1, HAX1, HBP1, HBS1L, HCFC1, HDAC1, HDAC2, HDGF, HDGFL2, HDGFL3, HDHD2, HECW2, HEXA, HEXB, HEXIM1, HIBADH, HINT1, HIRIP3, HMGA1, HMGA2, HMGB1, HMGB2, HMGB3, HMGN1, HMGN5, HMGXB4, HMOX2, HNRNPA0, HNRNPA1, HNRNPA2B1, HNRNPA3, HNRNPAB, HNRNPC, HNRNPD, HNRNPDL, HNRNPF, HNRNPH2, HNRNPH3, HNRNPK, HNRNPLL, HNRNPM, HNRNPR, HNRNPU, HNRNPUL1, HP1BP3, HPD, HPRT1, HSBP1, HSD17B10, HSD17B4, HSP90AA1, HSP90AB1, HSP90B1, HSPA1B, HSPA1L, HSPA2, HSPA4, HSPA4L, HSPA6, HSPA8, HSPA9, HSPB1, HSPBP1, HSPD1, HSPE1, HSPH1, HTATSF1, HTRA2, HUWE1, HYOU1, IARS1, IARS2, IBA57, IDH3A, IDH3B, IFRD1, IGBP1, IGF2BP1, IGF2BP2, IGF2BP3, ILF3, IMMT, IMP3, IMPDH2, INA, ING1, ING2, INTS3, IPO4, IPO5, IPO7, IRF2BP1, IRF6, IRS4, ISOC2, ISYNA1, JMJD6, JPT1, JUN, JUP, KARS1, KAT7, KATNA1, KATNB1, KCMF1, KCTD15, KDM1A, KDM3B, KGD4, KHNYN, KHSRP, KIF11, KIF3A, KIFBP, KLC1, KLHDC4, KNOP1, KPNA1, KPNA2, KPNA3, KPNA4, KPNB1, KPRP, KRI1, KTN1, LARP1, LARS1, LBR, LCP1, LDHA, LDHB, LENG8, LGALS3BP, LGMN, LIG1, LIMK2, LIN7A, LMBR1L, LMNA, LMNB1, LOC102724023, LOC102724594, LONP1, LRPAP1, LRPPRC, LRRC1, LRRC47, LRRC59, LRRFIP1, LRWD1, LSG1, LSM2, LSR, LTA4H, LTV1, LUC7L, LUC7L2, LUC7L3, LYAR, LYRM7, LZIC, MACROD1, MAGOH, MAK16, MANF, MAP1B, MAP2K2, MAP4, MAPRE1, MARCKS, MARCKSL1, MAT2A, MAX, MBD3, MCAT, MCCC2, MCM2, MCM3, MCM4, MCM5, MCM6, MCM7, MCMBP, MCTS1, MCUR1, MDH1, MDH2, MEAF6, MED1, MED4, MED9, MESD, METAP2, METTL1, METTL17, METTL3, MFAP1, MIA3, MICALL1, MICU1, MICU2, MIER1, MIF, MIF4GD, MLLT11, MMAB, MMP24OS, MOB1B, MPHOSPH10, MPHOSPH8, MPLKIP, MRFAP1, MRPL12, MRPL40, MRPL46, MRPL53, MRPS35, MRTO4, MSH2, MSH6, MSN, MSRB2, MTA1, MTA2, MTDH, MTHFD1, MTHFD1L, MTHFD2, MTIF2, MTPN, MTREX, MTX1, MYBBP1A, MYH10, MYH11, MYH14, MYH9, MYL12A, MYL12B, MYL6, MYL6B, MYO1B, MYO1C, MYO1D, MYO1E, MYO5A, MYO6, NAA10, NAA15, NAA38, NABP2, NACA, NACA2, NADK2, NAF1, NAMPT, NAP1L1, NAP1L4, NARS1, NASP, NAXE, NCAPD2, NCAPG, NCBP1, NCBP2, NCBP3, NCK2, NCKAP1, NCOA5, NDUFA5, NDUFA8, NDUFAB1, NDUFS2, NDUFS3, NDUFS6, NEBL, NEDD8, NEFL, NEFM, NELFB, NELFCD, NELFE, NEMF, NGDN, NHERF1, NIFK, NIP7, NIPSNAP1, NIPSNAP2, NIT1, NKAP, NKAPD1, NKTR, NME1, NME1-NME2, NMT1, NOAZFP, NOB1, NOC4L, NOL10, NOL9, NOLC1, NONO, NOP2, NOP56, NOP58, NOPCHAP1, NOSIP, NPC2, NPLOC4, NPM1, NPM3, NRDE2, NSF, NSFL1C, NSMCE3, NSRP1, NSUN2, NT5DC2, NTPCR, NUBP2, NUCKS1, NUCLEOLIN, NUDC, NUDCD1, NUDT19, NUDT21, NUDT5, NUFIP2, NUMA1, NUP133, NUP160, NUP214, NUP35, NUP93, NXF1, OAT, OCLN, OGDH, OLA1, ORC3, OSBPL8, OXSR1, P3H1, P4HA1, P4HA2, P4HB, PA2G4, PABIR2, PABPC1, PABPC4, PACSIN2, PAF1, PAGR1, PAK1, PAK4, PALLD, PAN3, PAPOLA, PAPSS1, PAPSS2, PARD3, PARG, PARK7, PARN, PARP1, PARS2, PAWR, PAXBP1, PAXIP1, PBX2, PBXIP1, PCBD2, PCBP1, PCBP2, PCBP3, PCID2, PCMT1, PCNA, PCNP, PCYT1A, PDAP1, PDCD10, PDCD4, PDCD5, PDCD6, PDCL3, PDHA1, PDHB, PDIA3, PDIA4, PDIA5, PDIA6, PDK1, PDK3, PDS5B, PDZD11, PEBP1, PEF1, PEG10, PELO, PEPD, PES1, PEX19, PFAS, PFDN4, PFDN6, PFKM, PFKP, PFN1, PFN2, PGAM1, PGD, PGK1, PGRMC1, PGRMC2, PHAX, PHB1, PHB2, PHF23, PHF5A, PHF6, PHGDH, PHYH, PIH1D1, PIN1, PIN4, PIP4K2A, PIP4K2B, PIP4K2C, PITHD1, PITPNB, PITRM1, PKM, PKN2, PKP2, PLD3, PLEC, PLOD1, PLOD3, PLPBP, PLS1, PLS3, PNN, PNP, POLD2, POLD3, POLDIP2, POLDIP3, POLR1F, POLR2B, POLR2D, POLR2E, POP1, POTEE, PPA1, PPA2, PPAN-P2RY11, PPHLN1, PPIA, PPIB, PPIF, PPIG, PPIH, PPIL3, PPIL4, PPM1G, PPME1, PPP1CB, PPP1R11, PPP1R12A, PPP1R2, PPP1R8, PPP2CA, PPP2R1A, PPP2R2A, PPP2R2D, PPP5C, PPT1, PQBP1, PRCC, PRDX1, PRDX2, PRDX3, PRDX4, PRDX5, PRDX6, PRKAA2, PRKAR2A, PRKAR2B, PRKCD, PRKCSH, PRKDC, PRKRIP1, PRMT1, PRMT5, PRP4K, PRPF38A, PRPF38B, PRPF4, PRPF40A, PRPF6, PRPF8, PRPS1, PRPSAP2, PRRC2A, PSAP, PSAT1, PSIP1, PSMA1, PSMA2, PSMA3, PSMA5, PSMA6, PSMA7, PSMB1, PSMB2, PSMB4, PSMB5, PSMB6, PSMB7, PSMC1, PSMC3, PSMC4, PSMC5, PSMC6, PSMD10, PSMD11, PSMD12, PSMD14, PSMD2, PSMD5, PSMD6, PSMD7, PSME1, PSME2, PSME3, PSME3IP1, PSMF1, PSPC1, PTBP1, PTGES3, PTMA, PTMS, PTPN11, PTPN6, PUF60, PURA, PUS1, PYCR1, QTRT1, QTRT2, RAB11FIP1, RAB1B, RABL6, RAC1, RACK1, RAD21, RAD23A, RAD23B, RAD50, RANBP1, RANBP2, RANBP3, RANGAP1, RARS1, RAVER1, RBBP4, RBBP6, RBBP7, RBFA, RBM10, RBM12, RBM14, RBM14-RBM4, RBM15, RBM17, RBM19, RBM22, RBM23, RBM25, RBM26, RBM27, RBM3, RBM39, RBM42, RBM4B, RBM6, RBM7, RBM8A, RBMS1, RBMX, RBMX2, RCC2, RCN1, RCN2, RCOR1, RDX, RHOA, RIC8A, RIF1, RING1, RIOK1, RIOK2, RIOX1, RNASET2, RNF113A, RNF2, RNPS1, RO60, ROCK1, RP9, RPA1, RPA3, RPAP3, RPL10, RPL10L, RPL12, RPL13, RPL14, RPL17-C18orf32, RPL18A, RPL22, RPL23, RPL23A, RPL24, RPL26, RPL27A, RPL29, RPL3, RPL31, RPL38, RPL5, RPL9, RPLP0, RPLP1, RPLP2, RPS10-NUDT3, RPS11, RPS12, RPS17, RPS2, RPS21, RPS24, RPS28, RPS3, RPS4X, RPS5, RPS6, RPS6KA1, RPS6KA3, RPS7, RPSA, RRBP1, RREB1, RRM1, RRM2, RRP1, RRP15, RRP1B, RSRC1, RSRC2, RTCA, RTCB, RTF1, RTN4, RTRAF, RUVBL1, RUVBL2, RWDD1, RYBP, S100A11, S100A7, S100A9, SACK1E, SACK1G, SAE1, SAFB, SAFB2, SAP130, SAP18, SAP30, SAP30BP, SAP30L, SARNP, SARS1, SARS2, SART1, SART3, SBNO1, SBSN, SCAF11, SCAF4, SCAF8, SCNM1, SCO2, SCOC, SCP2, SCRIB, SDAD1, SDE2, SDF2L1, SDHA, SEC23A, SEC23B, SEC24C, SEC63, SELENOH, SEPHS1, SEPHS2, SERBP1, SERPINH1, SET, SF1, SF3B2, SF3B3, SF3B4, SFPQ, SFSWAP, SHMT2, SIN3A, SIN3B, SINHCAF, SKIC8, SKP1, SLBP, SLC25A11, SLC25A3, SLC25A5, SLC25A6, SLC3A2, SLIT2, SLTM, SLU7, SMAP1, SMARCA4, SMARCA5, SMARCAD1, SMARCB1, SMARCC1, SMARCC2, SMARCE1, SMC1A, SMC2, SMC3, SMC4, SMCHD1, SMG6, SMU1, SNAPIN, SND1, SNIP1, SNRNP200, SNRNP27, SNRNP40, SNRNP70, SNRPA, SNRPC, SNRPD1, SNRPD2, SNRPD3, SNRPE, SNRPF, SNRPG, SNRPN, SNU13, SNW1, SOD1, SOD2, SON, SORBS3, SPAG9, SPC24, SPEN, SPOUT1, SPTAN1, SPTBN1, SPTBN2, SPTLC1, SREK1, SREK1IP1, SRFBP1, SRP14, SRP9, SRPK1, SRRM1, SRRM2, SRRT, SRSF1, SRSF10, SRSF2, SRSF3, SRSF4, SRSF5, SRSF6, SRSF7, SRSF9, SS18, SSB, SSBP1, SSR4, SSRP1, ST13, STEEP1, STIM1, STIP1, STK24, STK26, STK4, STMN1, STOML2, STRAP, STRN3, STRN4, STUB1, STXBP2, SUB1, SUCLG1, SUDS3, SULT1A1, SUMO1, SUMO2, SUPT16H, SUPT4H1, SUPT5H, SUPT6H, SYMPK, SYNCRIP, TACO1, TAF10, TAF15, TAF2, TAF3, TAF4, TAF6, TAF7, TAF8, TAF9, TAGLN2, TAOK2, TARDBP, TARS1, TBC1D10B, TBCB, TBL1X, TCEAL2, TCEAL6, TCF25, TCOF1, TCP1, TDP1, TES, TFAM, TFCP2, TFG, TFIP11, THOC1, THOC2, THOC5, THOC6, THRAP3, TIA1, TIMM10, TIMM13, TIMM44, TIMM50, TIPRL, TJP1, TJP2, TKT, TLK1, TMA16, TMEM222, TMEM33, TMLHE, TMOD1, TMOD2, TMOD3, TMPO, TNIK, TNRC18, TOM1, TOP1, TOP2A, TOP2B, TOR1AIP1, TP53BP1, TP53BP2, TPI1, TPM1, TPM3, TPM4, TPP1, TPPP, TPR, TPT1, TRA2A, TRA2B, TRAP1, TRAPPC4, TRIM28, TRIOBP, TRIP12, TRIP13, TRIP6, TRIR, TRMT10A, TRMT11, TRMT112, TSFM, TSLIG3A, TSN, TSNAX, TSR1, TSR2, TSR3, TTC14, TTI1, TTN, TUBA1A, TUBA1B, TUBA1C, TUBA8, TUBAL3, TUBB, TUBB2A, TUBB2B, TUBB3, TUBB4A, TUBB4B, TUBB6, TUBB8, TUBG1, TUFM, TWSG1, TXN, TXNDC12, TXNDC5, TXNL4A, TXNRD1, U2AF2, U2SURP, UBA2, UBA5, UBAP2L, UBE2E1, UBE2E2, UBE2L3, UBE2M, UBE2N, UBE2O, UBE2S, UBE2Z, UBP1, UBQLN2, UBR4, UBTF, UBXN7, UFC1, UFL1, UGGT1, UHRF1, UNC119, UNK, UPF3B, URI1, USP27X, USP48, USP5, USP7, USP9X, UTP18, UTP25, UTP3, VAPA, VARS1, VARS2, VAT1, VBP1, VCL, VCP, VIM, VIRMA, VPS4A, VRK3, WAC, WAPL, WARS1, WASF2, WBP11, WBP4, WDR12, WDR26, WDR33, WDR44, WDR70, WDR77, WDR82, WNK1, WNT7B, WTAP, WWP2, XPO1, XPO5, XPOT, XRCC1, XRCC5, XRCC6, XRN2, YARS1, YBX1, YBX3, YLPM1, YPEL5, YTHDC1, YTHDF2, YWHAB, YWHAE, YWHAG, YWHAH, YWHAQ, YWHAZ, ZC3H13, ZC3H18, ZC3H4, ZCCHC17, ZCCHC8, ZCRB1, ZDHHC23, ZNF136, ZNF207, ZNF24, ZNF326, ZNF428, ZNF629, ZNF652, ZNF672, ZNF768, ZRANB2, ZYX

Column: media-2.xlsx-SAP30-TABLE_S2E
Genes (1328): AASDH, AASS, AATF, ABCB6, ABCB7, ABCF1, ABHD14B, ACAA2, ACADM, ACADSB, ACAT1, ACAT2, ACBD3, ACIN1, ACO2, ACOT1, ACOT8, ACSF2, ACSL3, ACTA2, ACTB, ACTC1, ACTL6A, ACTN1, ACTN4, ACTR1A, ACTR1B, ACTR2, ADAMTSL2, ADD1, ADIPOR1, ADISSP, ADNP, ADSS2, AFF4, AFG2A, AFG2B, AGPS, AHCYL1, AHCYL2, AHNAK, AHSA1, AIDA, AIFM1, AIMP1, AIP, AK2, AKAP12, AKAP17A, ALDH18A1, ALDH1B1, ALDH2, ALDH3A2, ALDH7A1, ALDOA, ALG1, ANP32A, ANP32B, ANP32E, ANXA2, ANXA5, ANXA6, AP3B1, AP3D1, AP3M1, AP3M2, AP3S1, APC, APEX1, API5, APIP, APOC3, APRT, AQR, ARF1, ARF4, ARF5, ARG1, ARID4A, ARID4B, ARK2N, ARL1, ARL2, ARL6IP4, ARMC6, ASNS, ATAD2, ATAD3A, ATE1, ATIC, ATP1A1, ATP2A2, ATP2B4, ATP5F1A, ATP5F1B, ATP5F1C, ATP5IF1, ATP5PB, ATP5PD, ATP5PF, ATP5PO, ATP6V1A, ATRX, ATXN10, ATXN2, AUP1, AURKB, AZGP1, BACC1, BAHCC1, BASP1, BAX, BBX, BCCIP, BCKDHA, BCLAF1, BLMH, BLOC1S3, BOLA2B, BOP1, BRD2, BRD3, BRD3OS, BRD4, BRMS1, BRMS1L, BRPF1, BTF3, BTF3L4, BUD13, BZW2, C11orf58, C12orf43, C12orf57, C1QBP, C1orf35, C1orf52, C2orf68, C3, CACTIN, CAD, CALM2, CALML5, CALR, CALU, CAMK2G, CAND1, CANX, CAPNS1, CAPZA1, CAPZA2, CAPZB, CARHSP1, CASP14, CBFB, CBLL1, CBR1, CBX1, CBX2, CBX3, CBX4, CBX5, CC2D1A, CC2D2B, CCAR2, CCDC43, CCDC47, CCNT1, CCT2, CCT3, CCT4, CCT5, CCT6A, CCT7, CCT8, CDC37, CDC42BPA, CDK1, CDK11B, CDK12, CDK5, CDKL5, CDS2, CDSN, CDV3, CEBPZ, CENPF, CETN2, CFAP20, CFDP1, CFL1, CHCHD4, CHD1, CHD4, CHD8, CHP1, CHTOP, CIAO2B, CIRBP, CIRSR, CIZ1, CKB, CKMT1A, CLASP2, CLASRP, CLINT1, CLN6, CLNS1A, CLPX, CLTA, CLTB, CLTC, CNBP, CNP, COA6, COIL, COL19A1, COPB1, COQ8A, COXFA4, CPD, CPNE1, CPSF1, CPSF2, CPSF3, CPSF4, CPSF6, CPSF7, CPVL, CREB5, CRKL, CS, CSE1L, CSNK2A1, CSNK2A2, CSNK2B, CSTA, CSTB, CSTF2, CTH, CTNND1, CTPS1, CTSB, CTSC, CTTN, CUL4B, CUTA, CWC15, CWC27, CWF19L2, DARS1, DBN1, DCAF16, DCAF7, DCD, DCP1A, DCP2, DCTN2, DCTPP1, DCXR, DDB1, DDX1, DDX10, DDX17, DDX19B, DDX21, DDX24, DDX39B, DDX3X, DDX41, DDX42, DDX46, DECR1, DEK, DENND11, DENR, DFFA, DGKZ, DHX15, DHX16, DHX38, DHX8, DHX9, DIDO1, DIMT1, DIP2A, DKC1, DLAT, DLD, DLST, DNAJA1, DNAJA2, DNAJB11, DNAJB12, DNAJB6, DNAJC10, DNAJC21, DNAJC8, DNAJC9, DPF2, DPM1, DPY30, DPYSL2, DR1, DRAP1, DROSHA, DSC1, DSG1, DSG2, DSP, DST, DTD1, DUT, DYNC1H1, DYNC1I2, DYNC1LI1, DYNC1LI2, DYNLL1, DYNLL2, DYNLRB1, ECHDC1, ECHS1, ECI1, EDEM3, EDF1, EED, EEF1A1, EEF1A2, EEF1B2, EEF1D, EEF1E1, EEF1G, EEF2, EFTUD2, EIF1, EIF1AD, EIF1AX, EIF2S1, EIF2S2, EIF3A, EIF3B, EIF3C, EIF3D, EIF3E, EIF3F, EIF3G, EIF3H, EIF3I, EIF3L, EIF3M, EIF4A1, EIF4A2, EIF4A3, EIF4B, EIF4EBP1, EIF4H, EIF5, EIF5A, EIF5B, EIF6, ELAVL1, ELL, ELOA, ELOB, ELOC, ELOF1, EMD, ENAH, ENO1, ENY2, EPB41L2, EPCAM, EPRS1, ERCC5, ERH, ERICH1, ERP29, ERP44, ESD, ESF1, ETFA, EZR, FAM120A, FAM133B, FAM50A, FANCD2, FANCI, FARS2, FARSA, FASN, FBL, FBN1, FBN2, FBXO3, FDFT1, FH, FIP1L1, FLNA, FLNB, FOXK1, FOXK2, FRA10AC1, FRG1, FTSJ3, FUBP1, FUBP3, FUCA1, FUCA2, GALK1, GANAB, GAPDH, GART, GATA6, GATAD2B, GCAT, GCDH, GCFC2, GCN1, GDI2, GEMIN7, GGCT, GGH, GIGYF2, GLO1, GLOD4, GLUD1, GLYR1, GM2A, GMPS, GNA11, GNA13, GNB1, GNL1, GNL3, GOLGB1, GOT2, GPALPP1, GPATCH1, GPATCH2, GPATCH8, GPBP1, GPI, GPKOW, GPN3, GPRASP2, GPX1, GPX4, GRHPR, GRN, GRSF1, GRWD1, GSN, GSPT1, GSR, GSTO1, GSTP1, GTF2A1, GTF2E1, GTF2E2, GTF2F1, GTF2F2, GYG1, H1-10, H1-2, H2AC11, H2AC18, H2AC6, H2AX, H2AZ1, H2BC17, H2BC18, H3C14, H3C7, H4C16, HACD3, HACL2, HADH, HADHA, HAGH, HAT1, HAX1, HBA1, HBB, HBP1, HDAC1, HDAC2, HDDC2, HDGF, HDGFL2, HDGFL3, HEATR6, HEXIM1, HIBADH, HIRIP3, HK1, HMGA1, HMGA2, HMGB1, HMGB2, HMGB3, HMGN5, HMGXB4, HNRNPA0, HNRNPA1, HNRNPA2B1, HNRNPA3, HNRNPAB, HNRNPC, HNRNPD, HNRNPDL, HNRNPF, HNRNPH2, HNRNPH3, HNRNPK, HNRNPLL, HNRNPM, HNRNPU, HNRNPUL1, HNRNPUL2, HP1BP3, HPRT1, HSBP1, HSD17B10, HSD17B12, HSP90AA1, HSP90AB1, HSP90B1, HSPA1B, HSPA2, HSPA4, HSPA4L, HSPA6, HSPA8, HSPA9, HSPB1, HSPD1, HSPE1, HSPH1, HTATSF1, HUWE1, HYOU1, IARS2, IBA57, IDH2, IDH3A, IDH3B, IFRD1, IGBP1, IGF2BP3, ILF3, IMPDH2, INA, ING1, ING2, INTS3, INTS5, IP6K1, IPO4, IPO5, IPO7, IQGAP2, IRS4, ISOC2, JMJD6, JPT1, JUN, JUP, KANK2, KAT7, KATNB1, KCMF1, KCTD15, KDM3B, KHDRBS1, KHSRP, KLC1, KLHDC4, KPNA2, KPNA3, KPNA4, KPNB1, KPRP, KRI1, KTN1, LARS1, LBR, LDHA, LDHB, LENG8, LGALS3BP, LGMN, LIMK2, LIN7A, LKAAEAR1, LMF2, LMNA, LMNB1, LOC102724023, LOC102724594, LONP1, LRPPRC, LRRC47, LRRC59, LSG1, LSM2, LTA4H, LTV1, LUC7L, LUC7L2, LUC7L3, LYPLAL1, MACROD1, MAGED2, MAGOH, MAK16, MANF, MAP1B, MAP4, MAPK3, MAPRE1, MARCKS, MARCKSL1, MAT2A, MAX, MCCC2, MCM2, MCM3, MCM4, MCM5, MCM7, MCTS1, MDH1, MDH2, MEAF6, MED1, MED19, MED29, MED4, METTL3, MFAP1, MGMT, MICU1, MIER1, MIF, MLLT11, MMP24OS, MMS19, MRFAP1, MRPL10, MRPL12, MRPS35, MRTO4, MSH2, MSH6, MSI1, MSRB2, MTERF1, MTHFD1, MTHFD2, MTPN, MTREX, MYBBP1A, MYH10, MYH11, MYH14, MYH9, MYL12A, MYL12B, MYL6, MYL6B, MYLK4, MYO1B, MYO1C, MYO1D, MYO1E, MYO5A, MYO6, NAA10, NAA15, NACA, NACA2, NAF1, NAMPT, NAP1L1, NASP, NAXE, NCAPD3, NCAPH, NCBP1, NCBP2, NCBP3, NCOA5, NDUFA8, NDUFAF3, NDUFS2, NDUFS3, NDUFS8, NEFL, NEFM, NELFB, NELFCD, NELFE, NFU1, NGDN, NHERF1, NIPSNAP1, NIPSNAP2, NIT1, NKAP, NKAPD1, NKTR, NME1, NME1-NME2, NME3, NMT1, NOC3L, NOC4L, NOL10, NOLC1, NONO, NOP14, NOP56, NOP58, NOPCHAP1, NPM1, NRDE2, NRXN2, NSF, NSMCE4A, NSRP1, NSUN2, NT5DC2, NTPCR, NUBP1, NUBP2, NUCKS1, NUCLEOLIN, NUDC, NUDT21, NUDT5, NUFIP2, NUMA1, NUP133, NUP160, NUP188, NUP205, NUP93, OAT, OCLN, OLA1, OTUB1, P3H1, P4HA1, P4HA2, P4HB, PA2G4, PABIR2, PABPC1, PABPC4, PACSIN2, PAGR1, PANK4, PAPOLA, PAPSS1, PARP1, PARS2, PASK, PAWR, PAXBP1, PCBP1, PCBP2, PCBP3, PCID2, PCMT1, PCNA, PDAP1, PDCD10, PDCD4, PDCD6, PDHA1, PDHB, PDIA3, PDIA4, PDIA6, PDK3, PDS5B, PEBP1, PEF1, PELO, PEPD, PES1, PEX1, PEX19, PFKL, PFKP, PFN1, PFN2, PGAM1, PGD, PGK1, PGRMC1, PHAX, PHB2, PHF23, PHF5A, PHF6, PHGDH, PIH1D1, PIN1, PIP4K2A, PIP4K2B, PIP4K2C, PITHD1, PKM, PLD3, PLEC, PLOD1, PLOD3, PLS1, PLS3, PM20D2, PNKD, PNP, POLD2, POLD3, POLDIP2, POLR1F, POLR2B, POLR2E, POTEE, PPA1, PPA2, PPAN-P2RY11, PPIA, PPIB, PPIF, PPIG, PPIH, PPIL3, PPIL4, PPM1E, PPM1G, PPP1R11, PPP1R12A, PPP1R7, PPP1R8, PPP2CA, PPP2R1A, PPP6C, PPP6R1, PPT1, PQBP1, PRDX1, PRDX2, PRDX3, PRDX4, PRDX5, PRDX6, PRKAR2A, PRKCSH, PRKDC, PRKRIP1, PRMT1, PRMT5, PRP4K, PRPF38A, PRPF38B, PRPF40A, PRPF6, PRPF8, PRPS1, PRPSAP2, PRRC2A, PSAP, PSAT1, PSIP1, PSMA1, PSMA3, PSMA5, PSMA7, PSMB2, PSMB6, PSMC1, PSMC2, PSMC3, PSMC4, PSMC5, PSMC6, PSMD1, PSMD10, PSMD11, PSMD12, PSMD13, PSMD14, PSMD2, PSMD3, PSMD6, PSMD7, PSMD9, PSME3, PSME3IP1, PSPC1, PTBP1, PTCD3, PTGES3, PTMA, PTPN11, PTPN6, PUF60, PUS1, PYCR1, PYCR3, PYGL, QTRT2, RAB2A, RABL6, RACK1, RAD23A, RAD23B, RAE1, RANBP1, RANBP2, RANBP3, RANGAP1, RARS2, RAVER1, RBBP4, RBBP6, RBBP7, RBFA, RBFOX2, RBM10, RBM12, RBM14, RBM14-RBM4, RBM15, RBM17, RBM19, RBM22, RBM23, RBM25, RBM26, RBM27, RBM3, RBM39, RBM4B, RBM8A, RBMX, RBMX2, RCC2, RCN1, RCN2, RCOR1, RFC4, RFC5, RHOT2, RIC8A, RIF1, RING1, RIOK1, RIOK2, RIOK3, RNASE7, RNASET2, RNF113A, RNF126, RNF2, RNF41, RNPS1, RO60, RP9, RPA1, RPA3, RPL10, RPL11, RPL12, RPL13, RPL14, RPL17-C18orf32, RPL18, RPL18A, RPL22, RPL22L1, RPL23, RPL23A, RPL24, RPL26, RPL27, RPL27A, RPL29, RPL3, RPL30, RPL38, RPL4, RPL5, RPLP0, RPLP1, RPLP2, RPN1, RPN2, RPS11, RPS12, RPS17, RPS18, RPS2, RPS21, RPS23, RPS24, RPS25, RPS28, RPS3, RPS3A, RPS4X, RPS6, RPS6KA1, RPS6KA3, RPS7, RPSA, RREB1, RRM1, RRM2, RRM2B, RRP1, RRP1B, RSRC1, RSRC2, RTCA, RTF1, RTRAF, RUVBL1, RUVBL2, RYBP, S100A11, S100A7, S100A8, S100A9, SACK1E, SACK1G, SAE1, SAFB, SAMHD1, SAP130, SAP30, SAP30BP, SAP30L, SAR1A, SART1, SART3, SBNO1, SCAF4, SCAF8, SDAD1, SDE2, SDHA, SDHB, SEC24C, SEC63, SELENOH, SERBP1, SERPINB3, SERPINB4, SERPINB6, SERPINH1, SET, SF3B2, SF3B3, SF3B4, SFPQ, SFSWAP, SGPL1, SIN3A, SIN3B, SINHCAF, SKIC3, SKIC8, SKP1, SLBP, SLC1A5, SLC25A11, SLC25A3, SLC25A5, SLC25A6, SLC39A11, SLC3A2, SLFN11, SLIT2, SLU7, SMARCA5, SMARCC1, SMARCC2, SMARCE1, SMC2, SMC4, SMG6, SMN2, SNAPC3, SNIP1, SNRNP200, SNRNP27, SNRNP40, SNRNP70, SNRPA, SNRPC, SNRPD1, SNRPD2, SNRPD3, SNRPE, SNRPF, SNRPG, SNRPN, SNW1, SOD1, SON, SPINT2, SPTAN1, SPTBN1, SPTLC1, SQOR, SREK1, SREK1IP1, SRP9, SRPK1, SRPRB, SRRM1, SRRM2, SRRT, SRSF1, SRSF10, SRSF2, SRSF3, SRSF4, SRSF5, SRSF6, SRSF7, SRSF9, SS18, SSB, SSBP1, SSR1, SSR4, SSRP1, ST13, STEEP1, STIP1, STK24, STK26, STMN1, STOML2, STRAP, SUB1, SUCLA2, SUCLG1, SUCLG2, SUDS3, SUMO2, SUPT16H, SUPT4H1, SUPT5H, SUPT6H, SYNCRIP, TACO1, TAF10, TAF15, TAF2, TAF4, TAF7, TAF8, TAF9, TAF9B, TAGLN2, TAOK2, TARDBP, TARS2, TBC1D10B, TBCD, TCEAL2, TCOF1, TCP1, TCP11L1, TDP1, TFAM, TFCP2, TFIP11, THOC2, THRAP3, TIMM13, TIMM44, TIMM50, TJP1, TKT, TMA16, TMEM165, TMEM222, TMEM33, TMLHE, TMOD1, TMOD2, TMOD3, TMPO, TMX3, TNIK, TNRC18, TOM1, TOP1, TOP2A, TOP2B, TOR1AIP2, TP53BP1, TPI1, TPM1, TPM3, TPM4, TPP1, TPR, TRA2A, TRA2B, TRAP1, TRAPPC4, TRIM28, TRIP13, TRIP6, TRIR, TRMT10A, TRMT112, TRMT1L, TRMT2A, TRMU, TSR1, TSR2, TSR3, TTC14, TTC27, TTI1, TUBA1A, TUBA1B, TUBA1C, TUBA8, TUBAL3, TUBB, TUBB2A, TUBB2B, TUBB3, TUBB4A, TUBB4B, TUBB6, TUBB8, TUBG1, TUBGCP2, TUBGCP3, TUFM, TWSG1, TXN, TXNDC12, TXNDC5, TXNRD1, U2AF2, U2SURP, UBA2, UBAP2L, UBE2E1, UBE2E2, UBE2I, UBE2O, UBE2Z, UBP1, UBQLN2, UBR4, UBTF, UGGT1, UNC45A, USP11, USP5, UTP25, VAT1, VBP1, VCL, VCP, VIM, VPS35L, VPS4A, VPS4B, VRK3, WARS1, WBP11, WBP4, WDR12, WDR33, WDR44, WDR70, WDR77, WDR82, WDR83, WNT7B, WRNIP1, WTAP, XPO1, XPO5, XPOT, XRCC1, XRCC5, XRCC6, YARS1, YBX1, YBX3, YLPM1, YPEL5, YTHDC1, YTHDF2, YWHAB, YWHAE, YWHAG, YWHAH, YWHAQ, YWHAZ, ZC3H13, ZC3H18, ZC3H4, ZCCHC17, ZFP36L2, ZNF207, ZNF24, ZNF326, ZNF672, ZNF704, ZNF768, ZRANB2, ZSWIM8, ZYX
